Source: Rummagene, which extracts columns of genes from supplementary tables. Genes are given as human symbols even where the study used another organism, and not in the table's order.

Genes (11): FUT4 FUT6 RPL4 FUT8 FUT1 SLC35C1 HP FPGT FUT3 GMDS FUT2
Column: mmc1.xlsx-primer_table-Unnamed_1
Caption: Multimedia component 1

Paper: PMC9615130
